Paper: PMC10333845
Source: Rummagene, which extracts columns of genes from supplementary tables. Genes are given as human symbols even where the study used another organism, and not in the table's order.

Column: MSB-19-e11267-s001.xls-Chromatin-bound_Metabolic_hits-ID
Caption: as differentially enriched or depleted in our genetic screens were found on chromatin (Dataset **EV4**)  Dataset EV4  Click here for additional data file
Genes (32): ABCC1, ATP5F1A, ATP5F1D, CAD, COX4I1, DLST, EBP, ENO1, FOXRED1, G6PD, HCCS, HSD17B10, IMPDH2, MGST2, MOGS, NDUFA10, NDUFA13, NDUFAB1, NDUFB11, NDUFB7, NDUFV1, NME3, NRF1, OXA1L, PIGS, PRDX1, SCO2, SFXN1, TECR, TYMS, UQCRC1, UQCRC2

Column: MSB-19-e11267-s003.pdf-1-Unnamed_8; MSB-19-e11267-s010.pdf-56-Unnamed_8
Caption: Expanded View Figures PDF  Click here for additional data file
Genes (15): ABCC1, DHFR, DUT, FDX2, LIG4, NFS1, PRDX1, RRM1, RRM2, SEPHS2, SLC14A1, SLC41A1, TXNRD1, TYMS, XRCC4

Column: MSB-19-e11267-s005.xls-Sheet_1-Genes
Caption: enzymes that we found as chromatin‐enriched upon etoposide treatment were also etoposide‐synthetic viable (Dataset **EV6**)  Dataset EV6  Click here for additional data file
Genes (54): ATP5F1A, ATP5F1B, ATP5F1D, ATP5F1E, ATP5PB, ATP5PD, ATP5PO, COX4I1, COX5A, COX5B, COX6A1, COX6B1, COX6C, COX7A2, COX7B, COX7C, CYC1, MT-CO1, MT-CO2, MT-ND4, NDUFA10, NDUFA13, NDUFA2, NDUFA3, NDUFA5, NDUFA6, NDUFA8, NDUFA9, NDUFAB1, NDUFB1, NDUFB10, NDUFB11, NDUFB4, NDUFB6, NDUFB7, NDUFB8, NDUFB9, NDUFC1, NDUFS1, NDUFS2, NDUFS3, NDUFS5, NDUFS7, NDUFV1, NDUFV2, SDHB, SDHD, UQCR10, UQCRB, UQCRC1, UQCRC2, UQCRFS1, UQCRH, UQCRQ

Column: MSB-19-e11267-s007.xls-Sheet_1-Genes
Caption: note, no enzyme from complex 2 was detected on chromatin (Fig 2F and Dataset **EV5**)  Dataset EV5  Click here for additional data file
Genes (69): ATP5F1A, ATP5F1B, ATP5F1D, ATP5F1E, ATP5PB, ATP5PO, COX4I1, COX5A, COX5B, COX6A1, COX6B1, COX6C, COX7A2, COX7B, COX7C, COXFA4, CYBA, CYC1, CYP1A1, CYP1B1, CYP2F1, EPHX2, GSTM3, MGST2, MGST3, NDUFA10, NDUFA13, NDUFA2, NDUFA3, NDUFA5, NDUFA6, NDUFA8, NDUFA9, NDUFAB1, NDUFB1, NDUFB10, NDUFB11, NDUFB4, NDUFB6, NDUFB7, NDUFB8, NDUFB9, NDUFC1, NDUFS1, NDUFS2, NDUFS3, NDUFS5, NDUFS7, NDUFV1, NDUFV2, NFKB1, PIK3R2, PLD1, PLD2, PTPN1, RAC1, SDHB, SDHD, SLC25A4, SLC26A2, UQCR10, UQCRB, UQCRC1, UQCRC2, UQCRFS1, UQCRH, UQCRQ, VDAC1, VDAC3

Column: MSB-19-e11267-s002.xls-CRISPR_Hits-DTYMK
Caption: library (Birsoy et al, 2015) and the Metabolic Atlas (Robinson et al, 2020; Fig **EV2**)  Dataset EV2  Click here for additional data file
Genes (193): AADACL3, ABCA5, ABCB1, ABCB7, ABCC1, ACAD9, ACADSB, ACBD3, ACMSD, ACOX3, ADCY5, ADIPOR1, ADO, ADSL, ALDH3B2, ALDOC, ALG1, ALG12, AMY1B, ANGPTL4, ARNT, ASS1, ATP13A1, ATP5F1A, ATP5F1D, ATP5ME, ATP6V0B, ATP8B3, B3GALT2, CACNA1F, CACNA1G, CACNA1H, CAD, CBR1, CERKL, CLCA1, CNGA2, CNGB1, COQ4, COX10, COX11, COX15, COX17, COX18, COX4I1, CYCS, CYP1A1, DGAT2, DHRSX, DLST, DPM1, DSE, DUT, EBP, ECHDC2, ENO1, EXTL1, FABP9, FADS1, FDX2, FH, FOXRED1, FXN, G6PD, GABRA3, GK5, GM2A, GMPPB, GPD1L, GPIHBP1, GPT, GPX1, GUK1, GXYLT1, HAAO, HCCS, HIF1A, HK2, HSD11B1L, HSD17B10, IDH2, IDH3A, IMPDH2, INPP5A, ISCA2, KCND2, KCNK6, KCNN2, KCTD12, LIPT1, LOXL3, MCAT, MCOLN2, ME1, MECR, MGLL, MGST2, MOGS, MSRB3, MTHFD1, MVD, MVK, NAAA, NDOR1, NDUFA10, NDUFA13, NDUFAB1, NDUFB11, NDUFB7, NDUFV1, NFS1, NME3, NME4, NOS3, NPR1, NRF1, NUDT17, NUDT5, OCA2, OXA1L, PCBD2, PCYOX1L, PDE1B, PDE4B, PDE6B, PDE6C, PDSS1, PGD, PGM2, PIGQ, PIGS, PIGV, PLA2G2D, PLA2G2F, PLAAT3, PLCB1, PLCB4, PLCH1, PLIN4, PMVK, PNPLA1, PNPLA2, PPIP5K1, PRDX1, PTGS2, PUDP, RFK, RRM1, RRM2, RYR3, SCAP, SCN4A, SCN7A, SCO2, SDHB, SDHD, SEPHS1, SEPHS2, SFXN1, SI, SLC10A5, SLC14A1, SLC16A14, SLC22A25, SLC22A4, SLC25A20, SLC25A26, SLC25A39, SLC31A1, SLC35F2, SLC38A2, SLC39A10, SLC41A1, SLC4A11, SLC5A10, SLC6A12, SLCO1B3, SLCO2A1, STAR, STAT5A, SULT4A1, TECR, THEM5, TKT, TXNRD1, TXNRD2, TYMS, UGT1A8, UGT1A9, UQCRC1, UQCRC2, VKORC1, ZC3H12A

Column: MSB-19-e11267-s002.xls-Chromatin_Differential-NEMP2
Caption: library (Birsoy et al, 2015) and the Metabolic Atlas (Robinson et al, 2020; Fig **EV2**)  Dataset EV2  Click here for additional data file
Genes (79): AEN, AIMP2, AP2M1, ATAD2, ATF3, BAIAP2, BARD1, BHLHE41, BLVRB, BRCA1, BRD4, CADM3, CCDC86, CCN1, CDC26, CDC50A, CDCA7L, CEP44, CGNL1, CIZ1, CLTC, COL1A1, COL4A2, CTDSPL2, DARS1, DNAJC2, ENO1, ETV6, FAM111B, FBXL20, FN1, FRMD6, FXR1, GINS3, GNL2, GOLGB1, H1-10, HIP1, IMPDH2, KIF4A, MAFF, MAFK, MAGED2, MDC1, MDK, MISP, MYO1D, MYT1, NCAPD2, NCAPG, NCAPH, NFYC, NOP53, NUCKS1, P4HA2, PCNA, PDLIM3, PLPP3, PSMC3, PSMD2, PTPN14, RAD18, RBM4, RNF169, SAMD1, SDAD1, SGO1, SMC4, SOX2, STAT1, TEF, TGM2, TIMELESS, TMEM256, TOP2A, TPI1, TPM2, TXNDC5, XPC

Column: MSB-19-e11267-s002.xls-Chromatin-diff_Metabolic-Gene_Symbol
Caption: library (Birsoy et al, 2015) and the Metabolic Atlas (Robinson et al, 2020; Fig **EV2**)  Dataset EV2  Click here for additional data file
Genes (11): BARD1, BLVRB, CTDSPL2, ENO1, IMPDH2, P4HA2, PLPP3, PTPN14, RAD18, TGM2, TPI1
